Paper: PMC12141665
Gene lists read by software from the paper's tables and supplementary files (Rummagene). Names were converted to human gene symbols, whatever the organism studied; row order is not kept.

Column: 41598_2025_Article_3905.nxml-Table_3-Target
Genes (7): PGK1 FABP2 LGR5 MUC2 GORASP2 ARCN1 TJP1

Column: 41598_2025_3905_MOESM1_ESM.xlsx-Qpcr-RAW_AVERAGED
Genes (7): FABP2 LGR5 ARCN1 MUC2 TJP1 GAPDH PGK1
